Source: Rummagene, which extracts columns of genes from supplementary tables. Genes are given as human symbols even where the study used another organism, and not in the table's order.

Genes (6): GALNT2 ZNF335 HLA-DRA UBE2L3 PNPLA3 CCHCR1
Column: NIHMS909133-supplement-1.docx-1-Gene
Caption: A list of members and affiliations appears in the **Supplementary Note**

Genes (12): APOE PKD1L3 LIPC ACACB APOB ABCA1 LPL LIPG HMGCR APOA5 LDLR CETP
Column: NIHMS909133-supplement-1.docx-2-Gene
Caption: A list of members and affiliations appears in the **Supplementary Note**

Genes (9): APOA1 LDLR PCSK9 EVI5 CD36 PPARA HMGCR CETP PCSK7
Column: NIHMS909133-supplement-1.docx-3-Gene
Caption: A list of members and affiliations appears in the **Supplementary Note**

Genes (37): PMFBP1 BUD13 APOA1 CETP APOA5 PCSK9 APOE GPN1 MMAB HMGCR BCAM TM6SF2 PKD1L3 LIPG PCSK7 LPL SPC24 PPARA GTF3C2 APOA4 HNF1A SLC12A4 SPATA31H1 EVI5 MLXIPL CD36 GPAM LDLR ABO ACACB GCKR NAT2 APOB ALDH2 ANKRD31 PAFAH1B2 ABCA1
Column: NIHMS909133-supplement-1.docx-4-GENE
Caption: A list of members and affiliations appears in the **Supplementary Note**

Genes (23): ABCA1 MLXIPL GCKR CD36 TM6SF2 GPAM ABO HNF1A PCSK9 CETP HPR MVK LCAT APOB APOA1 EVI5 BRAP LPL PPARA APOE LDLR LIPG HMGCR
Column: NIHMS909133-supplement-1.docx-5-Index_variants
Caption: A list of members and affiliations appears in the **Supplementary Note**

Genes (26): ABO HMGCR MLXIPL PPARA APOA1 EVI5 APOB MMAB HNF1A GPAM SLC12A4 LPL APOA5 PCSK9 APOE CD36 ALDH2 LIPG ABCA1 TM6SF2 PKD1L3 PMFBP1 LDLR ACACB CETP GCKR
Column: NIHMS909133-supplement-1.docx-5-Protein-altering_variants; NIHMS909133-supplement-1.docx-10-
Caption: A list of members and affiliations appears in the **Supplementary Note**

Genes (10): LIPG CETP APOB APOA5 LPL APOE LDLR ABCA1 PCSK9 APOA1
Column: NIHMS909133-supplement-1.docx-6-Genes
Caption: A list of members and affiliations appears in the **Supplementary Note**

Genes (29): PKD1L3 APOE APOA1 HMGCR MLXIPL APOB ALDH2 ABCA1 SLC12A4 GCKR GPAM MCU APOA5 LIPG HNF1A ABO LDLR CD163 CETP MMAB PPARA PMFBP1 ACACB EVI5 LPL TM6SF2 CD36 PCSK9 ACVR1C
Column: NIHMS909133-supplement-1.docx-7-
Caption: A list of members and affiliations appears in the **Supplementary Note**

Genes (11): ACVR1C PDGFC PLCE1 FAM114A2 EIF4B MGAT1 CD163 MCU EEPD1 ASCC3 SLC17A8
Column: NIHMS909133-supplement-1.docx-8-Unnamed_0
Caption: A list of members and affiliations appears in the **Supplementary Note**

Genes (39): MVK EVI5 MMAB SORT1 ANGPTL8 BRAP PCSK9 LIPC ANGPTL3 HNF1A LRPAP1 ABO NAT2 LPA APOE TIMD4 EHBP1 ALDH2 GCKR APOB FBXL20 TM6SF2 LPL SLC12A4 CYP26A1 CMIP MLXIPL PPARA LCAT CD36 LIPG TRIB1 GPAM CYP7A1 LDLR ABCA1 CETP HMGCR HPR
Column: NIHMS909133-supplement-2.xlsx-Supplementary_Table_3-Supplementary_Table_3_Association_summary_statistics_at_38_previously_known_loci_where_lead_variants_reached_exome-wide_significance
Caption: variants are annotated as nonsynonymous or loss of function (stop-gain, stop-loss and splice variants) (**Supplementary Table 1**)

Genes (11): APOA1 PPARA CETP PKD1L3 ACACB CD36 APOB ALDH2 HMGCR LDLR EVI5
Column: nihms909133.nxml--Gene
Caption: 11 loci in East Asian samples with conditional P values < 4.5 × 10−7 (**Table 5**)  East Asian-specific variants associated with blood lipids (Conditional P < 4.5 ×10−7)AAFEVI5APOB2:212528072:21252534HMGCRCD36APOA1ACACBALDH2CETP16:57017292PKD1L3LDLRPPARA

Genes (9): ABCA1 CETP PCSK9 LDLR PMFBP1 LIPG APOB PPARA CD36
Column: nihms909133.nxml--Protein-altering_variants

Paper: PMC5899829
